Paper: PMC11095976
Gene lists read by software from the paper's tables and supplementary files (Rummagene). Names were converted to human gene symbols, whatever the organism studied; row order is not kept.

Column: v319.xml-Table_2-HDAC_Subtype
Genes (11): HDAC1, HDAC10, HDAC11, HDAC2, HDAC3, HDAC4, HDAC5, HDAC6, HDAC7, HDAC8, HDAC9
